Paper: PMC6848149
Source: Rummagene, which extracts columns of genes from supplementary tables. Genes are given as human symbols even where the study used another organism, and not in the table's order.

Column: 41598_2019_Article_52896.nxml--Modules
Caption: gene ontology analyses have revealed enrichment of certain known functions and pathways in the modules**3**  Average Clustering coefficients of the PCa modules at first hierarchical levelC2C3C4C5C6C7C8C9C10C11C12C13C14C15
Genes (10): C9, C2, SUPT20H, PLAC8, C3, C12orf57, C7, C4A, C5, C6

Column: 41598_2019_52896_MOESM1_ESM.docx-0-Hub_Gene
Caption: with positive exponents where the centralities tend to increase with higher degree nodes (Eq. **1**)  Supplementary Table 1. Top 103 hubs
Genes (26): MRPL58, VCP, CDK1, HDAC1, CUL7, NPM1, VHL, TUBG1, HSP90AB1, HNRNPU, SRP72, HNRNPA1, U2AF2, TP53, YWHAQ, RPS8, RPL35, SUZ12, CUL3, UBE2I, CDK2, NOP56, HSPA5, MYC, RPL6, RNF2

Column: 41598_2019_52896_MOESM1_ESM.docx-0-Hub_Gene_1
Caption: with positive exponents where the centralities tend to increase with higher degree nodes (Eq. **1**)  Supplementary Table 1. Top 103 hubs
Genes (26): HSPA8, EIF3A, AURKA, RPL5, YWHAE, ILF2, RPS4X, CLTC, PPP1CA, RPS3, AR, RPS6, RAD23B, NUCLEOLIN, RPS2, SNU13, YWHAG, RPL14, HDAC2, EZH2, RPLP0, NF2, FBL, C1QBP, ILF3, PABPC1

Column: 41598_2019_52896_MOESM1_ESM.docx-0-Hub_Gene_2
Caption: with positive exponents where the centralities tend to increase with higher degree nodes (Eq. **1**)  Supplementary Table 1. Top 103 hubs
Genes (26): RPL15, PPP1CC, GSK3B, RPS5, H3C6, CCT3, RPSA, KPNB1, PAXIP1, RPL23A, TRIM28, AHSA1, RPL23, RPS7, ADRB2, RACK1, EIF3E, RPL8, RPL7A, HDGF, IGSF8, USP7, RPL19, RPS11, RPL11, RPL10A

Column: 41598_2019_52896_MOESM1_ESM.docx-0-Hub_Gene_3
Caption: with positive exponents where the centralities tend to increase with higher degree nodes (Eq. **1**)  Supplementary Table 1. Top 103 hubs
Genes (25): FBXO25, ECT2, RANBP2, MMS19, RPL22, RPL31, RPL18, TUBB, EEF2, NOP2, RPL3, RPS24, RPL12, CDKN2A, KDM1A, FAF2, AURKB, CSNK2B, PLK1, HSPD1, ABCE1, CCT4, RPS9, RPS18, RPN1
